Paper: PMC10881428
Gene lists read by software from the paper's tables and supplementary files (Rummagene). Names were converted to human gene symbols, whatever the organism studied; row order is not kept.

Column: main.nxml-Table_1-Molecular_Target
Genes (9): ELOVL6 SLC2A4 SLC6A9 PTP4A3 NEK2 FOXM1 MBOAT2 MMP13 SLC1A5
